Source: Rummagene, which extracts columns of genes from supplementary tables. Genes are given as human symbols even where the study used another organism, and not in the table's order.

Genes (5): DCX, GAPDH, MAP2, MBP, NEFL
Column: ijms-23-01177.nxml--Gene
Caption: MAP2, Tau, MBP, DCX, NF-L, Wnt, and β-catenin. All primer sequences are summarized in **Table 2**  Primer Sequences Used for the RT-PCR ExperimentsGAPDHDCXβ-cateninMAP2MBPNeuroD1NF-LTauWnt3α

Paper: PMC8835447
